Paper: PMC11469962 (part 1 of 3)
Source: Rummagene, which extracts columns of genes from supplementary tables. Genes are given as human symbols even where the study used another organism, and not in the table's order.

Column: 41556_2024_1487_MOESM4_ESM.xlsx-S3_Human_gastruloids_24hrs-gene; 41556_2024_1487_MOESM5_ESM.xlsx-S3_Human_gastruloids_24hrs-gene
Genes (832): ABLIM1, ABRACL, ACTN1, ACTN4, ADA, ADAM12, ADD3, ADGRL2, ADGRL3, ADGRV1, ADI1, AFAP1L2, AGL, AGTRAP, AHNAK, AJAP1, AKAP12, AKAP14, ALDH1A2, ALDH3A2, ALPK2, ALPL, AMOT, AMOTL1, ANGPT2, ANK3, ANLN, ANOS1, ANXA11, ANXA2, ANXA3, ANXA5, ANXA6, ANXA7, AP2S1, APELA, APLP2, APOA1, APOA2, APOC1, APOE, ARHGAP10, ARHGAP24, ARHGAP29, ARHGEF35, ARID3B, ARID5B, ARL3, ARL4A, ARL4C, ARL4D, ARMC3, ARSL, ASAH1, ASRGL1, ATOX1, AXIN2, B3GNT2, BAG3, BAMBI, BASP1, BAZ2A, BBLN, BCL7C, BEX1, BEX2, BEX3, BEX4, BICC1, BMAL1, BMP4, BMP6, BMP7, BTG2, BUD31, C12orf75, CA11, CA2, CA4, CACHD1, CALM1, CALR, CALU, CAMK2D, CAPN1, CAPN2, CAPN9, CAPNS1, CARHSP1, CASK, CASP6, CAST, CASTOR2, CBR1, CC2D2A, CCBE1, CCKBR, CD151, CD200, CD24, CD2AP, CD320, CD63, CD81, CD9, CD99, CDH11, CDH2, CDX1, CDX2, CER1, CETN2, CFAP126, CFAP144, CFAP298, CFAP45, CFAP46, CFAP90, CFAP91, CFC1, CGNL1, CHRD, CIB1, CIMAP3, CIROP, CITED1, CLDN6, CLDN7, CLIC1, CLN8, CLXN, CMTM8, CNKSR2, CNPY2, CNTNAP2, COL1A2, COL2A1, COL4A1, COL4A5, COL4A6, COL5A2, COLEC12, COMMD7, COPA, COPB1, COPB2, COPE, CORO1B, COX7C, CREB3L1, CREB3L2, CRIP2, CRYM, CSPP1, CST3, CSTB, CTBP2, CTSB, CTSD, CTSV, CTXN1, CUEDC1, CXADR, CXCR4, CXXC5, CYB5A, CYP27A1, CYP51A1, CYSTM1, DACH1, DACT1, DAG1, DAND5, DAPK1, DAW1, DCUN1D1, DDAH2, DDHD1, DDT, DENND2B, DENND2C, DES, DHRS3, DHX40, DIAPH2, DIPK2A, DKK1, DKK3, DLC1, DLL1, DLL3, DMKN, DMRTA1, DMTN, DNAAF4, DNAH5, DNAH7, DNAH9, DNAJC1, DNAJC10, DNAJC15, DNALI1, DNMT3B, DPCD, DRAM2, DRC9, DSC2, DSG2, DSP, DST, DUSP23, DUSP6, DYNC2I2, DYNLL1, DYNLL2, DYNLT2B, DYNLT5, DYRK3, ECHDC1, EDN3, EDNRB, EFHC1, EFNB1, EFNB2, EGFLAM, EGR1, ELL2, ENC1, ENKUR, ENPP2, EPB41, EPCAM, EPHA4, EPHB3, EPHB6, EPHX1, ERBB2, ERICH2, ERP29, ERRFI1, ERVMER34-1, ESRP1, ETFB, ETS2, ETV1, ETV4, ETV5, EVA1B, EVI5, EVX1, EZR, F11R, F2RL1, FAAP20, FABP5, FABP7, FADS2, FAM114A1, FAM162A, FAM184A, FAM229B, FAM3C, FAM89A, FARP1, FBLN2, FBN2, FERMT2, FGF17, FGF3, FGF4, FGF8, FGFBP3, FHAD1, FKBP8, FLNB, FLRT3, FLT4, FN1, FNDC3A, FOXA2, FOXC2, FOXD1, FOXH1, FOXJ1, FOXN3, FRZB, FSCN1, FST, FTH1, FTL, FZD10, FZD7, GAD1, GADD45A, GAL, GAL3ST1, GAMT, GASK1B, GATA6, GBX2, GCA, GCC2, GCHFR, GCLM, GCNT1, GFPT2, GGH, GJA1, GLDC, GLRX, GLUL, GNAI2, GNAS, GOLGB1, GOLM1, GPC3, GPC4, GPRC5C, GPSM3, GPX3, GREB1L, GSDMD, GSN, GSTM3, GSTO1, GSTP1, GSX1, GTF2I, GTF3A, GYPC, H2AZ2, HAND1, HAPLN1, HAPLN3, HEBP2, HES1, HES4, HES6, HES7, HEY1, HILPDA, HIPK2, HLA-B, HLA-C, HM13, HNMT, HOXA1, HOXA3, HOXB2, HOXB3, HOXB4, HPCAL1, HSBP1, HSD17B4, HTATIP2, HTRA1, HVCN1, ID1, ID3, ID4, IDS, IFI16, IFITM3, IFNGR2, IFT20, IFT22, IFT27, IFT57, IFT81, IGSF1, IL13RA1, IL23A, IMPDH1, IQCH, IRX3, ISYNA1, ITGA6, ITGB1, ITM2A, ITM2B, ITM2C, JCAD, JTB, KANK1, KDELR2, KIZ, KLF6, KLHL4, KRT18, KRT19, KRT8, L1TD1, LAMB1, LAPTM4B, LASP1, LBH, LDAF1, LFNG, LGALSL, LGR5, LHFPL6, LHX1, LIN28A, LINGO1, LIX1, LMNA, LMO4, LMO7, LRPAP1, LRRC1, LRRC49, LRRFIP1, LRRFIP2, LRRIQ1, LRRTM1, LSR, LTBP1, LY6G6D, LYPD1, LYPD6B, MAGED1, MAGED2, MAGT1, MAML3, MAP1B, MAP1LC3B, MAPK10, MAPK12, MBNL3, MCOLN3, MCUB, MDFIC, MDH1, MEIS2, MESP2, MEST, METTL21A, MFGE8, MGAT4B, MGST2, MGST3, MIMS2, MIXL1, MLEC, MLF1, MLLT3, MMP15, MMP2, MMP25, MNX1, MOK, MORN2, MPC2, MPG, MPZL1, MRPL28, MRPS6, MSGN1, MSX1, MSX2, MXD4, MYDGF, MYEF2, MYL6, MYO10, NAV1, NAV2, NAXE, NCAM1, NCOA4, NDUFA6, NDUFS8, NECTIN2, NEDD9, NEFM, NEO1, NICOL1, NKAIN4, NKAPD1, NKD1, NKX1-2, NLGN4X, NME3, NME5, NME7, NMU, NNAT, NODAL, NOTO, NPC2, NPEPPS, NPHP1, NPY, NQO1, NQO2, NR3C1, NRIP1, NRP1, NRXN3, NTN1, NTS, NUCB2, NUDC, NUDCD2, NUDT14, NUDT4, NUMB, NXN, OCIAD1, OCIAD2, ODC1, OLFML3, OSBPL3, OST4, PABIR3, PALLD, PALM2AKAP2, PAPPA, PAPSS1, PAWR, PCBD1, PCDH19, PCED1B, PCM1, PCP4, PDK3, PDLIM1, PDLIM2, PDPN, PERP, PES1, PFDN5, PFN2, PHACTR2, PHC2, PHLDA2, PHLDB2, PIERCE1, PIK3R1, PIM2, PKD1L1, PKIG, PKP2, PLAAT3, PLCB4, PLD3, PLEC, PLEKHA5, PLPP5, PLS3, PLTP, PLXND1, PNP, PODXL, PON2, POU5F1, PPDPF, PPIF, PPIL6, PPP1R12A, PPP1R14C, PPP1R15A, PPP1R17, PPP3CA, PRDX2, PRDX5, PREX1, PRICKLE1, PRIMA1, PRKCZ, PRKX, PROX1, PRSS1, PRSS2, PRSS8, PRTG, PRXL2A, PSENEN, PSMB5, PTK7, PTN, PTPDC1, PTPN13, PXDN, PYCARD, PYGL, RAB11B, RAB25, RAB31, RAB3B, RAI14, RAP2B, RARRES2, RASSF9, RBM47, RBMS1, RBP1, RCN1, RCN2, RDH10, RER1, RERE, RESF1, RHBDL3, RHOBTB3, RHOC, RHPN2, RIBC2, RNASEK, RND2, RNF213, RNF24, RNPC3, RNPEP, RNPEPL1, RSPH1, RSPH4A, RSPO3, RTN3, RUNX1T1, SAMD3, SAMHD1, SAT1, SCCPDH, SCD5, SCG3, SCG5, SCGB1A1, SDC1, SDF2L1, SDR16C5, SEC13, SEC14L1, SEC23B, SEC61A1, SEC61B, SELENOP, SELENOW, SEMA3D, SEMA3G, SEMA6A, SEPHS2, SEPTIN11, SERINC3, SERINC5, SERP1, SERPINE2, SFRP1, SFRP2, SH3BGRL3, SH3D19, SH3KBP1, SHISA3, SHISAL2B, SHROOM2, SHTN1, SIGIRR, SKAP2, SLC16A1, SLC16A10, SLC16A2, SLC16A3, SLC29A1, SLC2A1, SLC2A3, SLC37A1, SLC38A8, SLC39A8, SLC3A2, SLC44A2, SLC5A3, SLC75A1, SLC7A11, SLCO5A1, SLIT2, SMAGP, SMS, SNAI1, SNAI2, SND1, SORBS2, SORD, SOX17, SOX4, SOX9, SP5, SPA17, SPAG1, SPARC, SPART, SPATA13, SPATA17, SPINT1, SPINT2, SPMIP6, SPON1, SPOPL, SPP1, SPSB4, SQSTM1, SRA1, SRARP, SRGAP3, SSR1, SSR3, SSTR2, ST3GAL1, STK25, STK33, STMN1, STMN2, STRBP, SVIL, SWI5, SYNE2, SYNGR2, TAGLN2, TAGLN3, TALDO1, TANC1, TBX6, TBXT, TCEA3, TCEAL8, TCN2, TENT5C, TESC, TEX264, TFB1M, TFF3, TGFBI, TGIF1, THY1, THYN1, TIMCC, TLE1, TLE5, TLN2, TM7SF2, TM9SF1, TMED10, TMED9, TMEM106C, TMEM123, TMEM141, TMEM144, TMEM167A, TMEM219, TMEM88, TMPRSS15, TMSB4X, TNC, TNFRSF11B, TNFRSF19, TNFRSF21, TNFRSF9, TNNC1, TNNT1, TP53I11, TPD52, TPGS2, TPM1, TRAF4, TRAM1, TRAPPC1, TRDN, TRIM2, TRMT112, TSGA10, TSLIG3A, TSPAN18, TSPAN2, TSPAN5, TST, TTC14, TTC39B, TTN, TTYH1, TUBA1A, TUBA1C, TUBB2A, TUBB2B, TUBB3, TUBB4B, TUBB6, TWIST1, TXNRD1, UBC, UBL5, UCHL1, UCP2, UFC1, UGDH, UGP2, UGT8, UNC45A, UNC79, URAD, USO1, USP54, UTRN, VAMP8, VASP, VCAN, VCL, VEZT, VGLL4, VIM, VPS25, VTI1B, WDR54, WFDC2, WLS, WNT3A, WNT4, WNT5A, WNT5B, WNT8A, WWC2, XBP1, YAP1, YIPF2, YPEL5, YWHAZ, ZBTB16, ZBTB38, ZDHHC12, ZFP36L2, ZMYND8, ZNF280C, ZNF487, ZNF503

Column: 41556_2024_1487_MOESM4_ESM.xlsx-S3_Human_gastruloid_48hrs-gene; 41556_2024_1487_MOESM5_ESM.xlsx-S3_Human_gastruloid_48hrs-gene
Genes (1728): A1BG, ABCA1, ABCE1, ABCF1, ABCG1, ABHD12, ABHD13, ABLIM1, ACAT2, ACBD3, ACSS3, ACTA1, ACTC1, ACTG1, ACTN1, ACTN4, ADA, ADAMTS1, ADAMTS15, ADAMTS6, ADARB1, ADD3, ADGRL2, ADGRL3, ADISSP, ADPGK, ADRA2C, ADRM1, AFAP1L2, AGO2, AGPAT3, AGPAT5, AGRN, AHNAK, AIF1, AIG1, AJAP1, AK3, AKAP12, ALCAM, ALDH18A1, ALDH6A1, ALPK2, ALPL, AMBP, AMD1, AMIGO2, AMOTL2, ANGPT2, ANK3, ANKRD45, ANOS1, ANP32A, ANP32B, ANP32E, ANXA2, ANXA5, ANXA6, AP1S2, AP2S1, APCDD1, APELA, APLNR, APLP2, APMAP, APOA1, APOE, APP, ARCN1, ARF1, ARF4, ARF5, ARG2, ARGLU1, ARHGAP10, ARHGAP24, ARHGDIA, ARID3B, ARL1, ARL2, ARL2BP, ARL4A, ARL4C, ARMC3, ARMH4, ARPC2, ARPC3, ARPC5L, ARSL, ASAH1, ASPH, ASRGL1, ASS1, ASTN2, ATAD2, ATF7, ATF7IP, ATF7IP2, ATOH8, ATXN2, AUTS2, B3GNT2, B4GALT1, B4GALT2, B4GALT4, B4GAT1, BAALC, BACE2, BAG1, BAG5, BAMBI, BASP1, BAZ2B, BCAM, BCAP31, BCCIP, BCL7B, BCR, BEX1, BGN, BICC1, BICD1, BLTP2, BLVRA, BMAL1, BMP5, BMP6, BMP7, BMPER, BNC2, BOC, BOLA3, BOP1, BORCS7, BRIX1, BSCL2, BSG, BST2, BTAF1, BTG2, BUD23, C12orf75, C12orf76, C14orf119, C17orf58, C1QBP, C5orf22, C6orf118, CA4, CACHD1, CACYBP, CALD1, CALM1, CALM2, CALR, CALU, CAMK2D, CAMKK2, CANX, CAP2, CAPG, CAPN1, CAPN2, CAPN9, CAPNS1, CAPZB, CARM1, CASK, CASTOR2, CBR1, CBY1, CCBE1, CCPG1, CCT2, CCT3, CCT5, CCT6A, CCT7, CD164, CD24, CD276, CD2AP, CD302, CD320, CD44, CD59, CD63, CD81, CD9, CD99, CDC50A, CDH1, CDH11, CDH2, CDH3, CDH6, CDH7, CDV3, CDX1, CDX2, CEBPZ, CELF2, CELSR1, CEP19, CEP20, CER1, CERK, CETN2, CFAP126, CFAP141, CFAP276, CFAP298, CFAP45, CFAP46, CFAP54, CFAP74, CFAP90, CFC1, CFD, CGNL1, CHCHD10, CHCHD2, CHCHD7, CHD3, CHLSN, CHORDC1, CHPF, CHRD, CHST12, CHST7, CIB1, CIB2, CIMAP3, CIRBP, CIROP, CITED1, CITED2, CLDN10, CLDN6, CLGN, CLIC1, CLSPN, CLXN, CMSS1, CMTM8, CNBP, CNDP2, CNKSR3, CNMD, CNPY2, CNTFR, CNTNAP2, COA4, COA6, COBL, COL11A1, COL13A1, COL14A1, COL18A1, COL1A1, COL1A2, COL2A1, COL3A1, COL4A1, COL4A2, COL4A5, COL4A6, COL5A2, COL6A3, COMMD7, COPA, COPB2, COPE, COPRS, COPS7B, COPZ1, COTL1, CPD, CPE, CPNE8, CRABP1, CRABP2, CRB2, CREB3L1, CREB3L2, CRELD2, CRIP2, CRLS1, CRYM, CSE1L, CSK, CSNK2A2, CSRP2, CST2, CST3, CSTB, CTBP2, CTNNB1, CTPS1, CTSB, CTSC, CTSD, CTSL, CTSV, CTTNBP2, CTXN1, CUEDC1, CXADR, CXCR4, CXXC5, CYB561, CYB5A, CYB5D1, CYBA, CYCS, CYP1B1, CYP26A1, CYP27A1, CYP51A1, CYSTM1, CYYR1, DAAM1, DAB1, DAD1, DAG1, DAND5, DAPK1, DBF4, DBNDD2, DCAF13, DCTN3, DCTN5, DCTPP1, DCXR, DDB1, DDHD1, DDIT4, DDOST, DDT, DDX1, DDX10, DDX18, DDX21, DDX39A, DDX39B, DDX46, DEFA5, DEK, DENND11, DENND2B, DENND2C, DENR, DES, DHCR24, DHRS3, DIO2, DIPK2A, DKC1, DKK1, DLC1, DLG1, DLL1, DLL3, DMD, DMKN, DMRTA1, DNAAF4, DNAH5, DNAH9, DNAI3, DNAJA1, DNAJA2, DNAJB11, DNAJC1, DNAJC10, DNAJC15, DNAJC2, DNAJC3, DNAL1, DNAL4, DNALI1, DOCK11, DPF3, DPM3, DPY30, DRC3, DRC9, DSC2, DSG2, DSP, DST, DTWD1, DUS1L, DUSP18, DUSP23, DUSP5, DUSP6, DUT, DYNC2I2, DYNLL2, DYNLT1, DYNLT2B, DYNLT5, DYRK3, E2F8, EBNA1BP2, ECE1, ECI2, ECRG4, EEF1E1, EFCAB10, EFEMP1, EFHC1, EFHD2, EFNB1, EFNB2, EFNB3, EGFL7, EGFLAM, EGR1, EIF1AX, EIF2S1, EIF2S2, EIF3A, EIF3B, EIF3J, EIF4A3, EIF4EBP1, EIF4G1, EIF4G3, EIF5A, EIF5B, EIF6, ELAPOR2, EMC6, EMG1, EMP2, ENC1, ENDOG, ENKUR, ENO1, ENOPH1, ENPP1, ENPP2, ENTPD4, ENY2, EOGT, EPAS1, EPB41, EPB41L3, EPCAM, EPHA2, EPHA4, EPHX1, EPS8, ERBB2, ERCC5, ERG28, ERICH2, ERLIN2, ERMP1, ERP29, ERRFI1, ESF1, ESRP1, ETV1, ETV4, ETV5, EVA1B, EVI5, EVX1, EXOC2, EXOC7, EXOSC5, EXOSC7, EZR, F11R, FABP5, FAM107B, FAM114A1, FAM13A, FAM13B, FAM169A, FAM174B, FAM174C, FAM219A, FAM219B, FAM221A, FAM222A, FAM3C, FAM89A, FARP1, FARSB, FBLN1, FBLN2, FBN2, FBXW8, FDX1, FEN1, FGD4, FGF10, FGF17, FGF18, FGF2, FGF3, FGF4, FGF8, FGFR1, FHAD1, FHOD3, FIGN, FILIP1L, FKBP11, FKBP14, FKBP1A, FKBP4, FKBP8, FLNA, FLNB, FLRT2, FLRT3, FLT4, FN1, FNDC3A, FNDC3B, FNDC5, FOXA2, FOXB1, FOXC1, FOXC2, FOXD1, FOXD2, FOXH1, FOXJ1, FOXJ3, FOXN3, FOXP1, FRAS1, FREM2, FRMD6, FRZB, FSCN1, FST, FSTL1, FTH1, FTL, FURIN, FUT8, FXYD5, FXYD6, FZD10, GABRA2, GADD45B, GADD45G, GADD45GIP1, GAL, GAL3ST1, GALNS, GALNT1, GALNT10, GARRE1, GAS1, GAS6, GATA3, GATA4, GATA6, GBX2, GCAT, GCC2, GCHFR, GCLM, GCNT1, GCSH, GDF15, GDNF, GFPT1, GFPT2, GFRA2, GGA2, GGCX, GGH, GJA1, GLIPR1, GLMP, GLRX, GLRX2, GLTP, GLUL, GMNN, GMPR, GNAI1, GNAI2, GNB4, GNG11, GNG4, GNL3, GNPDA1, GNPTAB, GOLM1, GOLM2, GOLPH3, GOT2, GPATCH4, GPC3, GPC4, GPR155, GPRC5C, GPS1, GPX3, GPX7, GREB1, GREB1L, GRK2, GRK3, GRN, GRPEL1, GSN, GSPT1, GSTO1, GSTP1, GSTT2B, GTF3A, GTF3C4, GTPBP4, GUCY1A1, GYPC, H2AX, HACD1, HAND1, HAND2, HAPLN1, HAPLN3, HAS2, HAS3, HAT1, HCCS, HDDC2, HDHD3, HDLBP, HEBP2, HERC2, HERC5, HERPUD1, HES4, HES5, HES6, HES7, HEXB, HEY1, HEY2, HHIP, HIGD1A, HILPDA, HIPK2, HLA-A, HLA-B, HLA-C, HM13, HMCN1, HNMT, HNRNPAB, HOATZ, HOXA1, HOXA3, HOXA5, HOXA7, HOXB1, HOXB2, HOXB3, HOXB4, HOXB5, HOXB8, HOXB9, HOXC4, HOXC6, HOXC8, HOXD1, HOXD3, HOXD4, HPCAL1, HPRT1, HS6ST2, HSBP1, HSCB, HTATIP2, HTRA1, HVCN1, HYOU1, ID1, ID2, ID3, ID4, IDE, IDI1, IDS, IER2, IER3, IER5L, IFI16, IFITM2, IFITM3, IFT22, IFT57, IGDCC3, IGF1, IGF2, IGSF1, IGSF3, IKBIP, IKZF2, IL17RD, IMPA1, IMPDH1, INSR, INTS1, IQCK, IQGAP1, IRX3, ISG15, ISM1, ISOC2, ISYNA1, ITGA6, ITGB1, ITGB8, ITM2A, ITM2B, ITM2C, ITPA, ITPR1, ITPRID2, JAK1, JAKMIP2, JAM3, JARID2, JCAD, JMJD8, JPT1, JTB, KATNAL1, KCNS3, KDELR1, KDELR2, KDELR3, KDM6B, KDR, KEAP1, KHDRBS3, KIAA1217, KIAA1671, KLF13, KLHL12, KLHL3, KLHL4, KNOP1, KRR1, KRT10, KRT18, KRT19, KRT8, KRTCAP3, L1TD1, LACTB, LAMA5, LAMB1, LAMC1, LAMP1, LAMP5, LAMTOR5, LAPTM4B, LARP1, LBH, LDAF1, LDHA, LDHB, LDLRAD3, LEF1, LFNG, LGALSL, LGMN, LGR4, LHFPL6, LHX1, LIMCH1, LIMD2, LIMS1, LIN28A, LIPT2, LIX1, LMAN1, LMAN2, LMF1, LMF2, LMO2, LMO4, LMO7, LPCAT1, LPCAT2, LPIN2, LPP, LRBA, LRCH1, LRIG1, LRIG3, LRMDA, LRP10, LRP1B, LRP5, LRPAP1, LRRC1, LRRC59, LRRC8A, LRRFIP1, LRRFIP2, LRRIQ1, LRRTM1, LRTOMT, LSR, LTV1, LUM, LURAP1L, LY6G6D, LYAR, LYPD6B, LYSMD3, MACROH2A2, MAD2L1, MAF, MAFG, MAGED1, MAGI1, MAGOHB, MAGT1, MAL2, MALSU1, MAN2A1, MANF, MAP1B, MAP1LC3A, MAP1LC3B, MAPK10, MARVELD2, MAT2A, MCCC2, MCFD2, MCM10, MCOLN3, MCUB, MDFI, MDH2, MDK, MDM2, MEA1, MEIS1, MEIS2, MEIS3, MEOX1, MESP1, MESP2, MEST, METRN, MFAP4, MFGE8, MGST1, MGST2, MGST3, MICOS10, MID1, MID1IP1, MIXL1, MLEC, MLF1, MLLT1, MLLT11, MLLT3, MLXIP, MME, MMP14, MMP15, MMP2, MMP25, MNS1, MNX1, MOB3B, MOK, MORC4, MORN2, MORN5, MPC2, MPG, MPZL1, MRPL12, MRPL13, MRPL15, MRPL17, MRPL20, MRPL3, MRPL4, MRPL40, MRPL47, MRPL58, MRPS12, MRPS15, MRPS26, MRPS34, MRPS6, MRTO4, MSGN1, MSN, MSX1, MSX2, MT1X, MTF1, MTFP1, MTHFD2, MTIF3, MUC12, MXRA5, MYBL1, MYBL2, MYC, MYCN, MYDGF, MYL12A, MYL4, MYL6, MYL9, MYO10, MYOF, NAA15, NAA20, NAA50, NAE1, NAGA, NANS, NAPG, NAV1, NAV2, NAV3, NAXE, NCAM1, NCOA4, NDFIP2, NDUFA6, NDUFAF4, NDUFAF8, NDUFB2, NDUFC1, NECAB2, NEDD9, NEFM, NEO1, NES, NEU1, NEXN, NFIX, NHERF1, NHP2, NICOL1, NID2, NIFK, NIP7, NIPA1, NKAIN4, NKD1, NKD2, NME1, NME2, NMU, NNAT, NOC3L, NODAL, NOL7, NOLC1, NOP16, NOP56, NOP58, NOPCHAP1, NOTCH1, NOTO, NPC2, NPHP1, NPM3, NPTN, NPTX2, NPY, NQO1, NQO2, NR2F1, NR2F2, NR2F6, NR3C1, NRARP, NREP, NRP1, NRP2, NRXN3, NTM, NTMT1, NTN1, NTS, NUAK1, NUCB2, NUCLEOLIN, NUDC, NUDT11, NUDT14, NUDT15, NUDT16L1, NUDT9, NUMBL, NXN, OAZ1, OCIAD2, ODAD4, ODC1, OLA1, OLFM1, OLFM3, OLFML3, OSBP, OSR1, OSTC, OXLD1, P3H2, P3H3, P3H4, P4HA1, P4HB, PA2G4, PABPC1, PAICS, PAK1IP1, PALD1, PAM16, PAMR1, PAPPA, PARK7, PARP1, PARVA, PATJ, PAX2, PAX3, PAXIP1, PBX1, PBX3, PCBD1, PCBP4, PCDH17, PCDH19, PCDH7, PCDH8, PCDH9, PCF11, PCNA, PCOLCE, PCOLCE2, PCSK6, PDCD5, PDCD6IP, PDE10A, PDE4DIP, PDE5A, PDE9A, PDGFC, PDGFRA, PDIA3, PDIA4, PDIA5, PDIA6, PDLIM1, PDZRN3, PEG10, PERP, PFN2, PGAM1, PGM1, PGRMC1, PGRMC2, PHB1, PHC1, PHGDH, PHKG1, PHLDA2, PHLPP1, PHTF1, PIH1D1, PIK3R1, PIMREG, PIP5K1B, PIR, PITX2, PKDCC, PKIB, PKIG, PKP2, PKP4, PLA2G12A, PLAAT3, PLBD1, PLD1, PLD3, PLEKHM2, PLIN2, PLPP3, PLPP5, PLPPR3, PLSCR5, PLTP, PLXNA2, PLXNB2, PLXND1, PMEPA1, PMM2, PMP22, PNO1, PNP, PNPT1, PNRC1, PODXL, POLR1G, POLR3K, POMP, POMT2, PON2, POP7, POU5F1, PPA1, PPAT, PPDPF, PPIB, PPIF, PPIL1, PPIL6, PPM1H, PPM1K, PPP1R14B, PPP1R14C, PPP1R17, PPP1R1A, PPP3CA, PPP6R2, PRAG1, PRCP, PRDX1, PRDX3, PRDX4, PRDX5, PRELID1, PRICKLE1, PRICKLE2, PRIMA1, PRKAA1, PRKCSH, PRKX, PRL, PRMT1, PROX1, PRPF19, PRPF38B, PRRX1, PRRX2, PRSS1, PRSS2, PRSS8, PRTG, PRXL2A, PSAP, PSMA5, PSMA7, PSMB5, PSMD1, PSMD11, PSMD12, PSMD14, PSMD7, PSME1, PSMG1, PSTPIP1, PTCH1, PTGFRN, PTGIS, PTK7, PTN, PTPDC1, PTPN1, PTPN11, PTPN13, PTPN14, PTPRF, PTPRM, PTRHD1, PUM3, PXDN, PYGL, PYURF, QDPR, QKI, QSOX1, RAB25, RAB31, RAB3B, RAB7A, RABL6, RAC3, RAD51AP1, RAI14, RALGPS2, RAMP2, RAN, RANBP1, RAP2B, RAP2C, RAPGEF2, RARB, RARG, RARRES2, RASGEF1B, RASSF9, RBFA, RBM20, RBM3, RBM7, RBP1, RCHY1, RCN1, RCN2, RDH10, RDX, REEP2, REEP5, RELL1, RELN, RERE, RESF1, RET, RETREG1, REXO2, RGS10, RGS4, RGS5, RHBDD2, RHOB, RHOBTB1, RHOBTB3, RHOC, RHOH, RHOU, RIF1, RIOK1, RIPPLY1, RIPPLY2, RNASE1, RNASEK, RNASET2, RND2, RND3, RNF181, RNF220, RNF24, RNF43, ROCK2, RRBP1, RRM2, RRP15, RRP1B, RRP9, RRS1, RSL1D1, RSPH1, RSPH4A, RSPO3, RSRP1, RTN4, RUNX1T1, RUVBL1, RYBP, S1PR3, SACS, SAE1, SALL1, SALL4, SAMD3, SAMD4A, SAT1, SAT2, SAXO6, SC5D, SCAMP4, SCARB2, SCD5, SCG3, SCG5, SCGB1A1, SDC1, SDC2, SDCBP, SDF2L1, SDF4, SDR16C5, SEC11C, SEC13, SEC14L1, SEC22B, SEC24A, SEC24D, SEC31A, SEC61A1, SEC61B, SEC61G, SELENOM, SELENOP, SELENOS, SELENOW, SEM1, SEMA3A, SEMA3D, SEMA3E, SEMA4D, SEPTIN10, SEPTIN11, SEPTIN9, SERBP1, SERF2, SERINC3, SERINC5, SERP1, SERPINE2, SERPINF1, SERPING1, SERPINH1, SERTM2, SET, SF3A3, SFRP1, SFRP2, SFRP5, SFXN2, SGTA, SH2B3, SH3BGRL2, SH3BP5, SH3D19, SH3GLB2, SH3KBP1, SH3PXD2A, SHISA2, SHROOM2, SHTN1, SIGIRR, SINHCAF, SIPA1L2, SIRAL2, SIVA1, SIX1, SKA1, SKAP1, SKAP2, SLC12A2, SLC12A7, SLC15A3, SLC16A1, SLC16A10, SLC16A2, SLC1A1, SLC1A5, SLC20A1, SLC20A2, SLC25A17, SLC25A24, SLC25A37, SLC25A39, SLC25A4, SLC29A1, SLC2A1, SLC2A11, SLC2A3, SLC35B1, SLC35F1, SLC37A1, SLC38A10, SLC38A8, SLC39A1, SLC39A7, SLC39A8, SLC3A2, SLC5A3, SLC5A6, SLC61A1, SLC6A6, SLC75A1, SLC7A11, SLC7A2, SLC7A5, SLIRP, SLIT2, SLIT3, SLX4, SLX9, SMAD3, SMAD5, SMAGP, SMKR1, SMS, SMYD5, SNAI1, SNAI2, SNCG, SND1, SNRNP40, SNRPA1, SNRPB, SNRPD1, SNRPF, SNRPG, SNRPN, SNX3, SOD1, SORBS2, SORD, SORL1, SORT1, SOWAHC, SOX18, SOX2, SOX4, SOX9, SP5, SP8, SPA17, SPAG1, SPARC, SPART, SPATA17, SPATS2L, SPEG, SPINT1, SPINT2, SPMIP6, SPOCK3, SPP1, SPPL3, SPRY1, SPRY2, SPRY4, SPSB4, SPTAN1, SPTBN1, SQSTM1, SRARP, SRGAP3, SRM, SRP68, SRPRB, SRRM1, SRRT, SRSF2, SRSF7, SRSF8, SSB, SSBP2, SSBP3, SSR1, SSR2, SSR3, SSR4, SSTR2, ST8SIA1, ST8SIA6, STIP1, STMN2, STOML2, STOX1, STRA6, STRBP, STX3, STXBP6, SUCLG1, SUCO, SUGT1, SULF1, SULF2, SUMF1, SUPT16H, SUPT20H, SURF2, SURF4, SVEP1, SVIL, SWI5, SYNCRIP, SYNGR2, SYNJ2, SYT10, SYT6, TAGLN2, TANK, TARS1, TATDN1, TBL1X, TBX6, TBXT, TCEA3, TCEAL8, TCEAL9, TCF15, TCF4, TCHP, TCN2, TDG, TDP1, TENT5C, TES, TFAM, TFB1M, TFDP2, TFF1, TFF3, TFPI, TGFB1, TGFBI, TGFBR3, TGIF1, THY1, TIAM1, TIMM13, TIMM17A, TIMM50, TIMM8A, TIMM9, TIMP1, TIMP2, TIMP3, TIMP4, TIPE1, TJP2, TLE1, TLE3, TLE5, TLN2, TM7SF2, TM9SF2, TM9SF4, TMBIM6, TMED10, TMED2, TMED3, TMED4, TMED7, TMED9, TMEFF1, TMEM106C, TMEM108, TMEM123, TMEM132B, TMEM132C, TMEM141, TMEM144, TMEM147, TMEM150A, TMEM150C, TMEM17, TMEM185A, TMEM190, TMEM205, TMEM231, TMEM250, TMEM258, TMEM35B, TMEM39B, TMEM47, TMEM50B, TMEM65, TMEM88, TMEM97, TMOD2, TMOD3, TMT1A, TMX4, TNC, TNFRSF11A, TNFRSF11B, TNFRSF21, TNFRSF9, TNMD, TNNI1, TNNT1, TOMM40, TOMM5, TOMM6, TOR1AIP2, TP53I11, TPD52L1, TPI1, TPM1, TPM3, TPM4, TPP1, TPP2, TPPP3, TRAM1, TRAPPC8, TRDN, TRH, TRIL, TRIM2, TRIOBP, TRMT5, TRMT9B, TSG101, TSHZ2, TSLIG3A, TSPAN13, TSPAN2, TSPAN5, TSPAN7, TSPAN8, TSTD1, TTC13, TTC29, TTC39B, TTC39C, TTC5, TTN, TTYH1, TUBA1C, TUBB2A, TUBB3, TUBB4B, TUBB6, TUSC3, TWIST1, TWSG1, TXN, TXNDC12, TXNDC5, TXNDC9, TXNIP, TXNRD1, TYMS, U2SURP, UCHL1, UCHL3, UCP2, UFC1, UGP2, UGT8, ULBP3, UNC5C, UNG, UPP1, UQCC3, UQCC5, UQCRC1, UQCRQ, URAD, UTP14A, UTP18, UTP20, UTRN, UXS1, VAMP5, VAMP8, VANGL1, VAT1, VCAN, VCL, VDAC1, VEGFA, VEZF1, VGLL3, VGLL4, VIM, VMA21, VPS13C, VPS35L, VRK1, VSNL1, VWA2, VWA5A, WASF1, WBP2, WDR12, WDR25, WDR43, WDR54, WDR75, WFDC2, WLS, WNT3A, WNT5A, WNT5B, WNT8A, WSB2, WWC2, XBP1, XIAP, XPR1, YARS1, YIF1A, YIPF2, YIPF5, YWHAB, YWHAH, YWHAZ, ZBTB16, ZBTB18, ZBTB38, ZC3H15, ZC3H7B, ZDHHC12, ZDHHC18, ZDHHC2, ZEB1, ZER1, ZFP36L1, ZFP36L2, ZFP42, ZFPL1, ZIC2, ZIC3, ZNF16, ZNF24, ZNF503, ZNF567, ZNF664, ZNF704, ZNHIT2
